Source: Rummagene, which extracts columns of genes from supplementary tables. Genes are given as human symbols even where the study used another organism, and not in the table's order.

Genes (78): ARID1A ARID2 EHMT2 SFRP1 NOTCH1 KDM1A GFI1 HDAC1 KMT2C SUFU ZMYM3 NF1 IDH1 OTX2 UNC5D ATM CDK6 CTNNB1 NPR3 PRDM6 RPTOR BRD2 ZIC1 EPHA7 PTEN SMARCA4 APC SMO KMT2D MYC GABRA5 ABLIM1 DDX3X TERT RBM24 BRPF1 CTDNEP1 MYCN CREBBP SIRT1 KBTBD4 LAPTM4B KAT6B VPS37B PALB2 PIK3CA SNCAIP IMPG2 KCNA1 GSE1 SMARCB1 KDM6A HDAC2 MAB21L2 MAGI2 TCF4 BRD4 MED12 EYS BRCA2 GFI1B FBXW7 CSNK2B BRD3 TP53 GLI2 KHDRBS2 EOMES KANSL1 PTCH1 PRKAR1A HLX RIMS2 EP300 BCOR PDGFRA NRL PTPRM
Column: Table_1.xlsx-Sup_Table_S1-Supplementary_Table_S3_List_of_87_known_medulloblastoma_susceptibility_genes
Caption: of 87 previously reported MB susceptibility genes (Sup. Materials – Susceptibility gene lists assembly; **Sup. Table S1**)  Click here for additional data file

Genes (36): ZNF407 ARID2 ZMYND15 RGS1 DPP10 TNIK PTK6 DLG1 SRRM2 ARVCF PRICKLE3 CTCF NR4A2 PCDHGA3 ICE2 HHIPL1 SNRK ZNF681 ABCC8 BEND2 ABITRAM STAMBPL1 RAB11FIP4 HS3ST4 C11orf24 PNCK NOBOX NBPF20 HCLS1 TLE4 NARS1 DNAJB13 EPHB4 TGM3 MSR1 ACTG2
Column: Table_1.xlsx-Sup_Table_S2-Unnamed_3
Caption: of 87 previously reported MB susceptibility genes (Sup. Materials – Susceptibility gene lists assembly; **Sup. Table S1**)  Click here for additional data file

Genes (32): MTAP KIDINS220 MAP2K4 PDSS2 GABARAP RASGRP2 PAPSS1 GKN1 CWC15 ELMO1 REDIC1 CD247 KLHL4 PLEKHA8 TNFRSF9 PLCB2 TSC2 KLRF2 OR10G2 TUBB4A CERT1 HERC5 FMN2 ANK3 LAMA3 RHOT1 ZNF283 TMEM40 NAT14 IGSF21 CHEK1 PHKA2
Column: Table_1.xlsx-Sup_Table_S3-Unnamed_3
Caption: of 87 previously reported MB susceptibility genes (Sup. Materials – Susceptibility gene lists assembly; **Sup. Table S1**)  Click here for additional data file

Genes (7): PNCK NARS1 TGM3 HERC5 IGSF21 HHIPL1 HS3ST4
Column: Table_1.xlsx-Sup_Table_S4-Unnamed_4
Caption: of 87 previously reported MB susceptibility genes (Sup. Materials – Susceptibility gene lists assembly; **Sup. Table S1**)  Click here for additional data file

Genes (5): SRRM2 CTCF ARID2 RAB11FIP4 NOBOX
Column: Table_1.xlsx-Sup_Table_S5-Unnamed_3
Caption: of 87 previously reported MB susceptibility genes (Sup. Materials – Susceptibility gene lists assembly; **Sup. Table S1**)  Click here for additional data file

Paper: PMC9877404
